Source: Rummagene, which extracts columns of genes from supplementary tables. Genes are given as human symbols even where the study used another organism, and not in the table's order.

Genes (7): EPAS1 PPARA THRB ARNT2 VAV3 MICU1 EGLN1
Column: media-3.pdf-0-High_Altitude_Adaptation

Genes (19): TYR SLC24A5 IRF4 SNX13 DDB1 SMARCA2 TMEM138 ASIP VLDLR MC1R GRM6 ATF1 BEND7 HERC2 MFSD12 OCA2 SLC45A2 PRPF18 TYRP1
Column: media-4.pdf-0-Skin_pigmentation

Genes (18): PPARGC1B AGR3 ZNF804B KIAA0930 EGFR PDE4B DSTYK TPCN2 WNT1 DCT TRPS1 ATP11A BNC2 AHR PMEL SLC24A4 EMX2 OPRM1
Column: media-4.pdf-0-Unnamed_3

Genes (15): KCNJ11 PNPLA3 ANKH HNF4A POC5 PLCB3 PAM RREB1 LPL GIPR WSCD2 SLC30A8 GCKR TM6SF2 HNF1A
Column: media-5.pdf-0-Type_2_Diabetes

Paper: PMC11702577
